Source: Rummagene, which extracts columns of genes from supplementary tables. Genes are given as human symbols even where the study used another organism, and not in the table's order.

Genes (6): ABCG1, CCR7, CD163, CD36, GAPDH, IL10
Column: dddt-19-8805.nxml-Table_1-Gene

Paper: PMC12495924
